Paper: PMC7201933
Source: Rummagene, which extracts columns of genes from supplementary tables. Genes are given as human symbols even where the study used another organism, and not in the table's order.

Column: JEM_20190347.nxml--Approved_symbol_ligand
Caption: The pleiotropic functions of IL-6 and IL-6–related cytokines are summarized in **Table 1**  Nomenclature of IL-6 family cytokines and their functionsIL6RIL6STIL11RAOSMRLIFRCNTFRIL27RAIL12RBIL23R
Genes (11): CLCF1, CNTF, CTF1, EBI3, IL11, IL12A, IL23A, IL27, IL6, LIF, OSM

Column: JEM_20190347.nxml--Approved_symbol_receptor
Caption: The pleiotropic functions of IL-6 and IL-6–related cytokines are summarized in **Table 1**  Nomenclature of IL-6 family cytokines and their functionsIL6RIL6STIL11RAOSMRLIFRCNTFRIL27RAIL12RBIL23R
Genes (9): CNTFR, IL11RA, IL12RB1, IL23R, IL27RA, IL6R, IL6ST, LIFR, OSMR
